Paper: PMC9069440
Source: Rummagene, which extracts columns of genes from supplementary tables. Genes are given as human symbols even where the study used another organism, and not in the table's order.

Column: bsr-42-bsr20211841.nxml--Molecule
Caption: protein level [42,45,66], suggesting distinct post-transcriptional mechanisms must be active in AML (summarised in **Table 1**)  Summary of mechanisms reported to dysregulate β-catenin in AMLγ-CateninGPR84FOXM1LEF-1FLT3α-CateninPRL-3WT1
Genes (6): FLT3, FOXM1, GPR84, LEF1, PTP4A3, WT1
